Paper: PMC11735110 (part 1 of 4)
Source: Rummagene, which extracts columns of genes from supplementary tables. Genes are given as human symbols even where the study used another organism, and not in the table's order.

Column: jci-135-183219-s079.xlsx-B_DEGs_overlapping_with_FerrDb-Unnamed_1
Genes (38): SAT1, QSOX1, PLA2G6, PDK4, CYBB, PANX1, SLC40A1, ALDH3A2, LGMN, NUPR1, PGD, IDH1, TGFBR1, CTSB, ELOVL5, ABCC1, BRD3, SLC1A5, ADAM23, FTH1, CA9, ATP5MC3, DLD, BID, GOT1, G6PD, SOCS1, ALOX15B, SLC7A11, PPP1R13L, GJA1, CHAC1, HMOX1, MYCN, HIF1A, CGAS, IDO1, ALOX12B

Column: jci-135-183219-s080.xlsx-B_Ferroptosis_signaling_DEGs-Unnamed_1
Genes (24): CTSB, HMGCR, SLC7A11, H2AZ1, SAT1, CHAC1, ALOX12B, RB1, SLC1A5, HMOX1, ANGPTL4, FTH1, GCH1, ARF4, STAT3, CYBB, CDKN1A, ALOX15B, TXNRD1, RAP2B, BID, RALB, RAP2A, SLC39A8

Column: jci-135-183219-s083.xlsx-B_Select_shared_DEGs-Unnamed_1
Genes (24): IL36A, LCE3A, KRT17, FABP5, SPRR2A, SPRR2B, KRT6A, KRT16, IL17C, LCE3D, SPRR2D, IL23R, KYNU, LCE3E, KRT77, CCL20, SPRR2F, APOE, IL12B, CSTA, WIF1, BTC, IL22RA2, IFI27

Column: jci-135-183219-s083.xlsx-B_Select_shared_DEGs-Unnamed_5
Genes (12): STAT3, CDKN1A, GCH1, GPX4, HMGCR, NOX4, RAP2A, ALOX15, BID, FTH1, FTL, CYBB

Column: jci-135-183219-s083.xlsx-B_Select_shared_DEGs-KC_Keratinocyte
Genes (14): STAT3, CYP7B1, JAML, EPGN, SMO, TCF7L2, ITGA4, FGFR3, GLI2, IGF1, CCL5, FGFBP1, NR4A3, MMP12

Column: jci-135-183219-s083.xlsx-B_Select_shared_DEGs-Unnamed_13
Genes (14): SPRR2D, SPRR1B, KRTDAP, KRT77, HRNR, SPRR2B, SPRR2E, KRT6A, KRT16, ABCA12, KRT6B, UGCG, KRT73, SPRR2F

Column: jci-135-183219-s077.xlsx-A_Psoriasis_shared_DEGs-Unnamed_1
Genes (1893): WNT9A, ADGRF1, CD2, FHL1, ALOX5AP, TRMT6, TMEM63C, ITGAX, PSMA5, IQCN, PITX1, USH1G, VRK2, ARHGAP11A, CD247, TACC2, CASKIN1, DDIAS, SPIN4, UBE2L6, GPR174, LCP1, CATSPERB, FBXO45, TDP2, GPRIN3, WSCD1, DCUN1D3, IL36A, CCT2, WNK2, CCL18, PSORS1C2, IL18RAP, SLC30A1, SARM1, MSRB1, DCST2, DHRS9, SLC47A1, LCE5A, COTL1, PLOD2, SLC41A1, AMPD3, ILDR1, FOXE1, PSMA3, LRRC20, HIF3A, RHOB, YBX2, IFITM3, LIPA, GPC2, EMX2, LIPG, SLC39A6, C3, TEKT3, GPR171, PGLYRP4, CRIP2, PIGA, SAT1, PIK3CG, FAM3D, SLC60A1, BMP3, CYP4B1, SLC46A2, BCAR3, CAMP, PLEK, CAMK2B, TUBA1A, LRRC55, BRINP1, TGM3, SLCO3A1, DBP, GM2A, CSF2RA, TYMP, RTN4RL1, KBTBD8, ETHE1, UGCG, ABCA12, TMEM176B, TMSB10, SLC4A7, CKAP4, APOL4, STAT3, CIART, KRT6C, GPAT3, VBP1, NETO2, TOGARAM2, ALDH3A2, TMEM132A, GLB1L3, LRG1, ZBP1, SAMD9, BRD3, LILRB3, TIMP3, ATP6V1D, SMPD3, MCOLN2, RAN, SULF2, KIF1A, GLMN, PRSS27, SYNE2, EPHX2, GJC2, FBXW11, COL4A5, MID1, PGBD5, S100A2, NFIX, HYAL4, SPRR2E, MLKL, RAP2C, LYPD6B, SLAMF1, CYP4F22, CENPN, PDZD7, LEPR, PGD, SEC23B, EPOP, CLSTN2, ACER3, GNLY, ABCG4, IGFL2, LGI3, CALR, PKD1, CRIP1, A2ML1, AQP7, ADAMTS4, ELF3, COX5A, MAT1A, PI15, TMEM8B, GMFG, DUSP14, INSYN1, MAGI1, MUCL1, COL16A1, TICRR, TUBA1C, SAMD8, S100A11, FZD8, TIMM8B, SNX6, BZW2, DBF4, HRNR, PLAUR, P2RY10, GGA2, MRNIP, LAMP3, SYNPO2, KLRB1, METRN, ZNF528, APOL2, PHLDB1, SOX5, MTMR11, TRPV3, CD3D, HPRT1, SRGAP2, RGL3, SQOR, AMMECR1, MMP1, TPPP3, SDHB, RND3, RDH16, BCORL1, RAPGEFL1, MALT1, PGAM1, KRT73, HSD11B1, ANKRD31, AASS, TENM1, PHKG1, SRMS, TRPV4, DCBLD1, SEMA3D, RAC2, TMEM171, NES, AACS, YOD1, HIGD1A, CCNB1, MYADM, PAPLN, JADE1, ANKRD2, XKRX, BMAL2, MPZL1, HELZ2, PPP4R1, ALDH5A1, SLA, CXCL13, FPR3, SNX10, MUC20, STRC, C5orf46, RELL1, NFE2L3, CAPS, DDR1, EIF4E, CNTNAP2, LCK, KCNK10, TNIP3, AKR1B10, CERS3, TGM1, PLA2G2F, SLC7A11, GLUL, IDE, TRABD2B, LMNTD2, SLC5A1, STEAP1, UGT3A2, LAPTM5, PSAPL1, ZNF727, PRELID1, PALM, ZNF273, CXCL1, A2M, LYZ, LILRB4, CAMK4, GBP6, CDH12, NLRC3, TMED7, MISP3, GPR65, GPR141, PARP9, CENPE, ARG1, GHITM, RAB26, CCL20, TAF13, UQCRFS1, ARRDC3, CA3, ARHGDIB, TNNT1, ARL9, LPXN, WEE1, KLC3, IDH3A, WFDC2, AK7, AFAP1L2, KIF23, SPON2, GPC3, RETREG1, EHD4, CPA4, CACNB2, LRRN3, GSTA3, FHOD3, MAP3K5, LDB1, FSTL4, CYBB, UCP2, CNTN2, SERTAD1, TMED5, ELOVL5, P2RY6, CTSB, SPP1, MFSD1, DNAJB11, TCEAL4, JADE2, CYTIP, TMPRSS11E, VNN1, KLHDC7B, COCH, PHACTR3, MREG, SCEL, CKMT1B, NLRX1, CD6, ANKH, FAM117A, IFIH1, ATP5F1B, OCA2, PLA2G6, NCOA7, C19orf18, TMEM165, CXCL16, SELPLG, PPP1R1B, ERCC6L, PDIA6, GSTM3, ENDOU, IL2RA, DDX52, GABRA4, FERRY3, NUP210, DMTN, HLF, ZNF605, CCNE1, LGR5, SOX10, HBEGF, FABP5, TUBB2A, SAXO4, CCNF, COL21A1, BATF2, PSME2, KCNJ15, TMPRSS4, NUPR1, COBL, F3, GFOD2, NTN1, CEP68, IRF8, P2RY13, CLEC4E, C1QTNF3, KRT25, TMPO, TNFAIP2, ORAI1, CA9, PSMA7, TREM1, DES, VAV1, TFG, CYB5R3, ATP6V1B2, LCE3E, ZWILCH, PLAU, TMEM126A, RNF11, PLBD1, PPARGC1A, SIPA1L3, GJA3, SOX7, B2M, ANKRD22, SMAGP, IL33, CAB39L, SPTLC2, ZNF518B, PRSS23, HLA-DPA1, MTCL1, HLA-DPB1, EIF5, TNNI2, ZBTB4, ZNF704, EFNB2, GJB2, DGKQ, PLCH2, PDLIM4, CDH26, ADAM19, NRP2, TRIM22, SELENOT, TNFSF8, NCAPG, ELOVL4, RGS1, NRBP2, C1R, CA13, TRMT9B, CCL13, SOST, PITPNM3, WNT7B, UBE2E1, DENR, MEFV, RAP2B, CSTB, BMP2K, HLA-DRA, SHISA9, PCSK6, SERPINB3, ADAM9, MMP25, CAMSAP3, KLF9, PTPN22, PNPT1, RNASE7, SLIRP, SAA1, PSMD14, PNPLA7, SIGLEC14, LPIN2, CD38, MBOAT2, UBA6, KRT6A, PRKCH, LPCAT4, FASLG, MINPP1, IFI16, PDK4, MTURN, AGPAT5, ATP6V1A, ATP1A2, CDK1, GREB1L, SLITRK2, SLC26A5, APBA1, IL20, TRIM15, PUS7L, CBX3, MLPH, LUZP2, ACACB, CSTA, HS3ST3A1, SERPINA1, SGSM2, FCGR2A, FLT1, SNTB1, YME1L1, DLG2, IFI44, ANXA1, FH, ATP13A4, ESYT3, NLRC4, LAT2, RAB31, AHNAK2, HSD17B2, OAS2, WFS1, ZNF585A, CRCT1, TSPYL2, NR1D1, ADGRL4, DZIP1L, GAS6, EHF, HOMER1, BUB1, NRXN3, GJA1, SPRR2B, PNRC2, PER2, HRH2, RAB11FIP3, CDH3, LAMA5, MS4A7, PTPRC, SYT17, PSMC4, CASP4, APOL6, COL28A1, IL36RN, TOP1, FOSL1, APOE, LASP1NB, IL4R, CCND1, FUT3, CD177, LYN, HPCAL1, RBBP6, CD3E, CST7, ERH, TXNRD1, HELLS, KRT15, FCGR3B, CCDC71L, CYP2W1, ZNF652, GUCY1A2, S100A8, RNF149, CTSC, NDC1, ID4, ZFAND5, RAB11A, ASCC3, TRAPPC6A, EFR3B, ANKRD35, IFNGR1, PGLYRP2, CNTFR, C1QA, RASGRP1, ACP5, SKA3, ERBB4, STS, CDC20, TRAF3IP3, IGSF6, ADAM12, C1QB, ATP12A, PCDHGA8, PLAA, PRDM1, TCEAL3, ARMCX4, ZNF224, BID, VMP1, KCNA6, SRGN, MCUB, PDSS1, NUS1, TMPRSS11A, TNFRSF21, GDA, LAMP5, GTF2IRD2B, MMP28, FAM13A, CATSPERG, ATP5MC3, TCTN2, EPSTI1, ADGRL2, ATP13A3, CXCR4, ILF2, FPR2, MCF2L, AP1S3, MSR1, LRP2BP, CASK, OSMR, SGK1, MRPL13, CD274, LYPD1, SAMSN1, ZNF284, FURIN, PTMS, UNC5B, LCN2, PLSCR1, ACSS1, ANKFN1, PLCXD1, NUDT15, PRF1, LILRA5, HSPH1, FGR, AGFG2, CXCR2, P4HTM, CACNA2D2, EPHA2, CD36, ZNF831, TMEM40, CARHSP1, SELENBP1, HS3ST3B1, ATP5F1C, EFEMP1, CD8A, MLXIPL, CLEC2A, SPRR2D, B3GNT5, CCL3, TLR2, OTUB2, HSPA12A, CACNA1H, LRRN4CL, C10orf67, CYP4F12, AKR7L, XPC, DST, NDC80, SLAMF6, DBX2, ARL5B, TMEM132B, ZNF395, NT5C2, IKZF1, IGF1R, HLA-DMB, ZC3H6, MELK, MYO1F, AZI2, MTCL2, SELL, CEMIP, BTBD16, CAPZA1, PRLR, PIK3C2G, CDKN1A, COL7A1, MYO3B, CDC25A, GAN, S100A12, IKZF3, CXCL12, SLC2A3, EDN3, ELOVL1, ADAM33, SLC1A2, LRP4, UQCRQ, ZNF34, PYCR1, PLA2G7, SEMA7A, PYHIN1, EREG, DOCK2, HDAC5, CYCS, SLC16A6, PPOX, CD163L1, DACT2, C12orf56, CNOT6, HSPA1A, NPM3, TCF7L2, SFXN1, METAP1, ENHO, SACK1A, OR2A7, ITPR1, OAS3, SLC25A29, CARD6, PRR12, TMPRSS6, EDIL3, ADRA2B, PLXNB3, ZNF865, CNTNAP3, MRPL3, CDC50B, SLC22A5, RRM2, PTPN21, MYO1G, ADGRL3, USP38, SUCLG1, SLC30A2, HMOX1, ANGPTL4, PRRC2B, KRT17, SUB1, STK17B, MAPT, PRKN, ZDHHC13, SLC18B1, PLXNA2, SIDT1, MAPK15, IGF1, TMEM45B, GSDMB, FCGR1A, LYPLA1, TNK2, GZMB, CD209, ATP5PB, MAPK8IP1, IL26, MFAP3, APOL3, SLC13A3, TGFBI, NEFL, PON2, MMP12, LTF, LMO2, CCNA1, ALOX12B, TLL1, CCNG1, DKK3, DDX60L, CES4A, VASH1, CYSRT1, CLSPN, H6PD, CPXM1, ATP11B, MYCBPAP, LILRB2, PSMC6, WFDC3, PPARD, PLCXD2, CLCA2, TEX101, ITK, ACSF2, IRX1, MNDA, SYK, PLEKHH1, LTB, TSNARE1, GPR15, OSTC, HCLS1, TXNDC17, COPS2, PRRG4, ZNF626, ITPR3, KRT77, TXNL1, SNCG, SYT8, CWH43, GAL3ST4, WLS, EGFL6, SLC2A4, SQLE, ATP2B2, TINCR, ABLIM2, DNM1, PLGRKT, SLAMF7, NAMPT, KLK10, CHAC2, CFAP70, CMYA5, KPNA3, SUSD4, PRSS3, SRM, PPIF, IDO1, MCAM, MYO15B, PSMD12, CFB, CGAS, CSF3R, BCAS3, CHST11, SNRPF, CHMP2B, BZW1, EPHB2, AGAP2, SERP1, WNT5A, SPOCK2, GCNT4, HLA-DQA2, PDCD1, DRC3, COL4A1, GBP4, SLC26A9, HSF4, BNIP3L, FGFRL1, SLC43A1, INHBA, COPS3, MPHOSPH6, BLOC1S2, CAP1, MAPK6, P4HB, RORC, GBA1, CCDC127, GCH1, SYNGR1, SH3BGRL3, CALM1, GIGYF1, JAK3, HLA-DQA1, TPPP, HSPA8, IL12B, MAST1, OLFM2, TYROBP, RSPO1, SAMHD1, IGSF9B, NCCRP1, RNASE6, SLC45A4, NOS1, CMPK2, SOD2, OASL, ABCA2, C1QBP, GBP3, UBE2G1, FSCN1, LYPD5, SYNE1, DOK3, WASHC4, ICAM1, C1QTNF7, MRPL32, CCL4, CXCL17, CDC25B, TMEM123, GSTM2, ZNF875, S100A7, IL32, SLC16A1, GTF3C6, SLC4A8, CABLES1, PTGIS, RAB38, RNF223, DAAM2, CD28, SEL1L3, KLK1, PRICKLE2, TPD52L1, ALAS1, CRYAB, PRSS22, CNNM4, CENPP, ITGA11, KIF2A, CACNB4, COX7B, WDFY4, CRABP2, CDK5R1, SLC28A3, KCNA3, PLXNA3, HERC6, COXFA4L3, KPNA2, GART, VSNL1, NWD2, EEF1E1, ITM2A, TEF, RHOH, IL15, SKOR1, ENTPD7, G6PD, RLIG1, SOX9, C3AR1, CHAD, CCL5, PLA2G3, TMPRSS11D, AKR1B15, CORO6, TG, GOT2, ABCD2, SCARA5, BST2, ESPN, KIF20B, PSMB6, ZNF358, VCAM1, NCAM1, SSBP1, SDC4, DKK4, HCK, TMEM43, LAP3, MAPRE3, TNXB, ABCC3, ARSF, TPBG, CRY2, CASP5, UPP1, MXD4, HIF1A, TNFRSF1B, TTK, SLC27A1, FBLN1, RAP2A, TMEM176A, PNMA8A, TMEM74B, NCOR2, ZNF471, HS1BP3, LAIR1, TXNDC9, AIM2, NDUFC1, CD84, SERPINB13, CEP126, TFEC, SLC16A5, PUDP, FAM43A, MYO7A, KYNU, ST6GALNAC1, PLEKHG5, EZH1, GSDMA, HLA-DRB5, GPC1, NEUROD2, SHC2, HK2, ADAP2, SOX6, APOD, TSC22D3, CNIH1, EPHX3, IFIT3, PBK, SLC22A17, GALNT15, CD24, TDG, CCDC69, NCF2, FAM13C, KRT6B, JPH2, CXCL10, CYBRD1, NLRP1, ELL2, FAM227A, C12orf75, PLA2G4E, TRIM35, CLDN8, MACO1, RB1, TP53I11, REN, B3GALT5, DNASE1L3, SDR9C7, DDX21, USP2, GJB4, ELK3, VCP, GBP1, OLFM1, PNP, PRDX1, FA2H, MAP4K4, CXCL11, CMAS, KYAT3, COL17A1, SMO, CD96, CCRL2, S100P, MYEOV, ISM1, ADAMTSL3, TSPOAP1, MMP9, TC2N, FCHSD1, SFRP1, SH3TC2, SLC25A33, NOP53, THRA, IRAK2, SLC1A5, TREX2, COL6A5, PIK3R5, CCR5, TAGAP, ZNF439, NABP1, MYOM1, BACH2, TESK1, SGO2, NEIL1, DUSP6, KNDC1, CH25H, ZNF770, IL31RA, ASPM, ETNK2, ALPL, MTHFD2, KLF15, WNT3A, IL17RE, MPZL3, CACNB1, HSPA2, SNRPG, FOXN2, RXRA, ATP1B3, LSAMP, ZDHHC11, NOS2, PPA1, UTP11, ZNF677, BCAN, BEST2, ACADL, TNC, ADCY2, DENND1B, S100A9, TUBB6, ZNF862, IL37, TTLL3, RPL22L1, CALB2, CCNA2, GK, AKIRIN2, UBE2N, EVI2B, PCDH18, ADAM23, BTNL9, PNPLA8, RAB1A, STK17A, TLR8, INA, SEMA4G, TCEA3, RAB10, GZMA, CDKN3, ENKUR, SLC6A2, MCM6, CMTM6, GREM2, PARP12, IGFBP5, KCNMB4, CD300E, HSPA4, FXYD3, SASH3, NFIC, FREM2, CCR1, MSMO1, LEPROTL1, FMNL2, GBP5, PAMR1, GPR17, FOXRED2, LAMC3, PTTG1, ZNF577, ICOS, NISCH, IRX5, ST6GALNAC2, EIF4EBP1, TSHZ2, NSDHL, SELE, TOP2A, NPM1, MAML2, CHADL, SOCS1, PLAT, KIF11, ARPC3, SHC1, SGPP2, TWF1, TOM1L2, ANXA6, KIF20A, C6orf62, SPCS3, NTF4, CD83, MANSC1, TBC1D17, PHYHD1, TBC1D8, DCAF4, SLC6A14, KCNJ2, HM13, MT4, STUM, SPATA6L, CD3G, CMTR2, SERPINA12, RND1, MALL, F2R, PRODH, SORBS1, ANO8, VDAC3, NBL1, DEPDC1, IRX6, KLHL6, VWA5A, SLPI, ATP1B1, FAM20A, SCD, ACADSB, SH2B3, TRPV6, PLEKHG7, CD48, AHDC1, TNNT3, ELOVL7, CPEB4, IL13RA1, MAD2L1, MPZL2, SEC61B, EFHD2, SPOPL, ARF4, TTC39A, MYO1H, AURKA, MDGA1, SLAMF8, ATP5MG, CTSF, CCL22, LGALS9C, GLI2, AUNIP, LCP2, HS3ST6, PELI2, TLE2, NSF, CD5, TMEM86A, RNF222, PHYHIP, ZSCAN18, ADGRB1, SIPA1L2, DYRK3, SPRR1B, WHRN, SPRR2A, UNC93A, XAF1, NDNF, SERPINB7, ELFN2, PRELP, GATA3, TCP1, ZNF250, CDHR1, UQCR10, SPNS2, CRISP3, RDH12, AOAH, CCN5, GGH, TTC9, RAI14, CYP7B1, PCSK2, DLGAP5, EPHB6, CCT6A, SLC25A27, DDX60, GYG1, ACOT7, PLLP, IL34, ECT2L, WNT2, HAVCR2, ITSN2, GPR68, CD226, SP140L, ZDHHC21, ACAT2, FGD3, ZNF703, PARP14, C14orf132, PCNA, KRT16, CTLA4, ITGA4, EXOC5, WFIKKN1, UCHL3, NOCT, LENG8, IL10RA, EIF4A3, CEP55, GAPT, TNIP1, LGR6, BNIP3, GABBR1, MYH11, MAP3K9, PPP1R13L, SMIM10L2A, GINS3, PAPSS2, TMC5, ABHD17C, RHCG, RASSF4, CHAC1, IFIT1, SLC23A2, ACCS, CIMAP1C, SAMD9L, DSG3, S100A6, UQCRH, EDN2, SLC1A6, MX2, GPR87, KLK13, NIPAL4, BMPR1B, CCR7, FMO5, CHIC2, LAMTOR4, ZMPSTE24, ABO, DNMBP, KRT37, GDPD2, RGMB, UPK3B, DOK2, MAPK8IP3, CCNC, CILP, RUBCNL, OVGP1, LDHA, CD86, OAS1, PBXIP1, UBLCP1, HSPA14, TMPRSS11F, KRT71, ADCY6, GPRC5C, INHBB, DSC2, SOCS3, CSPG4, MANF, ERC2, IL7R, LSP1, ERO1A, ATP6V1G1, MYO1B, SPTSSA, GMFB, RYR3, APOL1, JAML, NR4A3, SMOX, MT1X, TRIM10, MFSD2A, COQ8A, HMGCS2, TIMM17A, TRIM14, TXNIP, PCP4L1, CLEC7A, BLNK, PPP1R16B, EDA, KLK6, GJB6, ACSBG1, PICALM, EIF3J, NDUFAB1, HAL, GLTP, BRCA2, ARHGEF40, TGM6, FBXO27, SDHD, FERMT1, TNFSF14, PTCH1, ZNF606, GSTO1, IRS2, NRIP1, SLC25A5, ELN, STRIP2, IGFL1, PTGER3, FUT2, MX1, TST, FAM131A, LRRC59, MATN2, DDB2, LBP, ARL11, KCTD17, TSLIG3A, SGSM1, ABCA8, IRF7, ACTR3, ASAP3, CLEC3B, PTPRS, GPR183, WASL, FZD5, USP6NL, SERPINB1, CLDN23, CNTNAP3B, TNFRSF9, ATP5PF, THBS3, GPR4, ABCE1, FAM110C, GIMAP6, KBTBD11, IL21R, TNFRSF10B, AMY2B, POU6F1, CHRM1, PITPNC1, MLXIP, TUBB4A, SOD3, ANO1, SNCAIP, EPN3, YWHAQ, CKB, DCHS2, DIO2, STRAP, TOX3, PSMD1, BCL2A1, CXCL9, SCNN1D, LTBP4, OSBPL5, HS3ST1, SCD5, SKIL, SLC26A4, CHST1, PDZD2, IFIT5, ANO9, IRAK3, PSMD6, FAM169A, RIPOR3, SCO2, CROCC, NCKAP1L, TMEM132C, MSMB, LONRF1, FSIP2, SEC61G, CARD18, PNO1, HMGB3, LAMB4, SPRR1A, STARD4, CCT8, SSC5D, SHROOM2, METTL9, ARHGEF5, NAA15, SERPINB9, ZNF135, UBE2F, LFNG, LMX1B, ARVCF, PELI1, POU3F1, CYP3A5, PER3, GOT1, COL6A6, EVI2A, SLC2A4RG, MST1, DCST1, MCC, LGMN, EEF2K, SCIN, SNCA, FCER1G, CYTH4, HEPHL1, LGALS2, SH3GLB2, SCYL2, BBS2, MRPL47, MAMDC2, JAG2, IL17A, GNAI3, MYO3A, IFITM1, ZNF445, ALDH1A3, VEGFA, TNFSF10, CTSL, DUSP1, PTPN7, TRPM6, MEGF6, ECT2, BIRC5, DYRK1B, NEURL1B, CLDN16, XDH, THEMIS, ITGB2, DMD, ZNF793, SKAP1, LILRA6, GGCT, AP2S1, FXYD6, ARHGAP25, CNFN, ADRB2, RAB40C, BAK1, CLDN1, NAV3, CD37, SH2D1A, WDR53, CTSS, WSCD2, ITGAL, RALGDS, THY1, SACS, CD40LG, CTPS1, OBSL1, FGFBP1, CHST12, COMMD8, NRTN, LILRB1, PYROXD2, SUCO, HPSE, JCHAIN, C1QC, PER1, ARG2, GALNT16, PLEKHA2, CHRNA9, SLC16A9, HEATR5A, TMEM45A, ARHGEF28, HTR7, CORO1A, DNAH11, STAT1, SHF, CXCR6, IL36G, LRP8, ZNF217, SH2D4A, MXD1, ADH1B, SFXN3, SUN1, TUBGCP6, AHCY, STEAP1B, BOC, ACP7, CD74, DDHD1, MOB4, NKG7, XPOT, MARCKS, TGFBR3, FAM234B, RAB5A, ATP6V0A4, ALOX15B, CKS2, GDPD3, WNT2B, DNAJB2, DEPDC1B, EIF2AK2, PSCA, NGEF, TCN1, CGNL1, RAB27A, HMGCR, IL1RN, IFI27, CCR4, FYB1, CHP2, NPY1R, TCAF2, RALB, HAT1, PALD1, ZC3H12A, SAMD4A, MOSPD1, MAFK, NRBF2, CD47, MYH14, PSMA4, DMBX1, SUSD2, LMAN1, SLC11A1, ARHGEF26, ADAMDEC1, MRPL15, FMNL1, HK3, CR1, NLRP2, HSPE1, CASP7, PLEKHG6, CD53, CNDP2, S100A16, STEAP4, CD69, MEF2D, ARHGEF10, CBX2, USP18, MYOM2, MMADHC, P2RX7, EIF2S1, PDZD4, SPEG, CDHR4, TGFA, SPACA6, KNL1, PTGES3, RAB3B, ACTR2, PLA2G4D, NRAP, TIGIT, GIT1, JDP2, BTBD3, CSF2RB, RGS20, HSPB7, USP14, IL4I1, GLI3, PGM2, WIF1, KIAA1549L, ZNF662, EPN2, SLC15A1, MYO15A, LMNB1, ZNF717, DNM1L, CASP10, CYP24A1, FBXO17, PRUNE2, HAS3, LGALS3BP, HSP90B1, GALNT6, MYCL, UST, ITPKB, GNPNAT1, ID1, CYP26B1, NRG1, PTGS1, PANX1, ZDHHC8, LAMC2, TMEM116, SLC16A3, ATOH8, CIITA, PAX9, CLPX, CCT5, ADA2, SKA2, NT5C3A, FCGR3A, ST8SIA4, GRIP1, HMOX2, EPPK1, CD80, CXCL2, NYNRIN, CAPN3, CAMK2A, WDR72, SULT2B1, ZNF665, SCUBE1, CORO2B, PTAFR, PAIP2B, NIPA2, FAM111B, BTC, HSPA5, ANKRD18A, PDZRN4, KANK4, KLF8, PPIB, KDR, IGFBP7, POLR3G, PTPRE, TNS4, PRELID3B, PDZK1IP1, YES1, RFX2, FPR1, PDE3B, RGS18, IL23A, NMI, PPIL1, RBM47, DGAT2L6, PSMA1, SDR16C5, RAB27B, SRPRB, KLK8, PGK1, POMP, GPT, TPI1, LCE3D, FGL2, CHL1, G0S2, MECOM, PCDHGA6, GNA15, SEC11C, CBX7, SLFN5, JAKMIP3, KRT31, SORBS3, MMP19, EID3, CLCN3, CLEC5A, SLC31A1, NAA50, PODXL, TAOK1, ENO1, FAM162A, CALML3, CDON, CHI3L2, TDO2, HAPLN3, POLB, QSOX1, MPEG1, WFDC12, SNX20, STIL, DTX3L, ME1, C3orf52, SEMA6C, ABCC1, DNAH9, ZFAND6, SMC4, CLDN12, ANKRD33B, ZBTB16, PRKCQ, IVL

Column: jci-135-183219-s077.xlsx-A_Psoriasis_shared_DEGs-Unnamed_5
Genes (1859): TGFA, SLC40A1, SHF, DNAJB2, RETREG1, PRKN, HSD17B2, PPA1, CDH26, COXFA4, SLC16A6, STARD4, ERH, PTPN21, GJB2, PLA2G4D, APOL2, P2RX7, EIF2AK2, PCDH18, ZNF793, PLEK, CCL4, MAGI1, NCAPG, LILRB2, CCN5, TMEM40, TMEM86A, EID3, PARP9, ACER3, BCAS3, TXNDC17, IFITM3, KIF11, HSPH1, MYO1F, CELSR1, HSPA2, CD83, USP38, PER1, IRF8, ATP5MG, GBA1, KBTBD11, SH2D4A, KLC3, MANSC1, LPIN2, TIGIT, CCR4, XBP1, NOS1, CACNA2D2, ITGB2, S100A12, FGD3, IFIT5, TIMM8B, PDSS1, ACTN1, ANKFN1, CENPN, ZNF665, VRK2, ZNF652, LRRC20, LEPROTL1, IL32, SMOX, ELN, AGFG2, LCE3D, STRAP, GK, TDP2, RAB27A, ATP12A, ZFAND5, SELENOT, C3orf52, WNT5A, ATOH8, ZNF605, SAMD9, MTURN, SPCS3, VCP, ADGRL3, STUM, TICRR, ADAM23, HOMER1, KLK10, IL17RE, LAMC3, PTPRE, AHCY, GPC3, TEF, TSNARE1, ALDH1A3, IGSF6, TCP1, ARHGAP25, TTC39A, ZFAND6, FAM234B, NPM1, TST, YME1L1, KRT16, NAA50, SLC25A5, KNL1, PRRX1, CYB5R3, LMNB1, CEP126, ABCC3, CYP3A5, COL16A1, BMP3, LCE3A, SPRR1B, TOP2A, DCST1, ARHGDIB, CAB39L, ARHGAP15, CDC25A, F2R, CAPZA1, ATP2B2, SYNPO2, MCOLN2, ELOVL4, PDZD4, TPPP, TBXAS1, VDAC3, ECT2L, FCGR3A, EPSTI1, ATP1A2, ACTR3, EPGN, CACNB2, ABCA12, PTPRS, TCN1, RFX2, MTMR11, LTB, LMX1B, TSPYL2, PELI2, SAMD4A, PON2, MYCBPAP, PARP14, PTGER3, RGS1, CYSRT1, BACH2, CD28, ZNF626, DDHD1, RDH16, ZNF518B, CDON, DYRK3, LGR5, MPZL2, ACSS1, CMTM6, ASPHD2, SEMA4G, LCN2, ESYT3, SARM1, CD163, LTBP4, DUSP6, SLC43A2, CRIP1, DEPDC1B, ADGRB1, PLA2G7, AHNAK2, CLCN3, CBX3, TNFRSF21, CD80, VAV1, ARVCF, ANXA1, TCTN2, NCKAP1L, ACCS, MREG, ZNF273, WSCD1, NLRC3, PRF1, SLAMF6, CD69, CDK1, LUZP2, SAMD9L, SLITRK2, PAPSS2, CNTNAP3, S100A16, MEGF6, LUM, MYH14, CHST1, CA9, SNRPG, APOE, TNXB, NABP1, AMMECR1, MAT1A, SPRR2A, CHL1, ELOVL5, CLCA2, TMEM132B, FAM110C, TUBGCP6, PLXNA3, MUC4, SPRR1A, NUS1, SEC11C, DAAM2, CLDN17, AGPAT5, EPOP, JAML, PLEKHH1, VEGFA, TENM1, ICOS, FERMT1, GDA, ATP5PF, TTC9, IFITM1, CPA3, DKK3, PAPLN, GLTP, MT4, RELL1, SAT1, SLC1A2, ADAMDEC1, SLC26A5, ECT2, EFEMP1, HSPA8, PAIP2B, PRKCQ, KIAA1549L, ADAM33, IL12B, CTSF, HSPA13, LRG1, ZNF445, PIK3R5, RAN, CLDN7, NPM3, CYCS, HSPA4, TGFBR1, TREX2, NCCRP1, COTL1, IKZF3, S100A7, SUCNR1, RNASE1, SLC16A5, DDX21, CNDP2, LAIR1, VWF, LCE5A, LILRB4, TXNL1, JAK3, PGAM1, ZNF528, NDUFC1, CRCT1, COL4A2, CXCR2, COPS2, HIGD1A, CYP2W1, EPHX3, KYAT3, IFIT1, HSPA5, THY1, CHRM1, SERPINB4, CD247, SNX10, PRSS22, SKA2, SRGAP2, RBBP6, ZBTB16, LAMC2, CHRNA9, TENM4, GSTM2, BID, GGH, SERPINB9, ASPM, ERBB4, DENR, FAM162A, BCAR3, SACS, CTSC, LAMP3, CD274, C1R, STRIP2, POLR3G, UBE2E1, MYO7A, PTTG1, KIF2A, PRDX1, SLC23A2, RAP2B, ST8SIA4, SYT8, FOXN2, IL21R, GCLM, WHRN, CABLES1, CCDC69, IRX6, TGFBR3, NFIX, CES4A, FGFR3, TLR8, HSPA12A, ADAM9, HSPE1, SUSD4, FBXO27, SPNS2, DUSP16, GOT2, GMFG, SLC2A3, UQCR10, PANX1, HK2, STK17A, SYTL1, GPR171, ENG, CYBB, IL1RN, ABCA8, PLGRKT, SH3GLB2, SYNGR1, KRT6A, IL13RA1, DCAF4, PDZRN4, PGLYRP4, PHYHD1, GPR183, S100P, FZD5, SELENBP1, JADE1, ITPR3, DDX52, CCNF, DOCK11, KLF8, IKBIP, LRRC59, RAI14, SEMA3D, PTGES3, ATP13A4, DGAT2L6, ZSCAN18, NDNF, COBL, LYN, NUPR1, PALM, CLEC2A, KLK13, TMED2, BMPR1B, SMAGP, IGF1R, ASCC3, FA2H, MST1R, MRNIP, EDIL3, OAS1, DOK2, PRLR, SLC30A2, ARMCX4, DSC2, WNT2, SAA1, TBC1D9, TPI1, TRPM6, ADAMTS4, GPC2, SULF2, LILRB3, PLOD2, TRIM35, SULT2B1, CMTR2, IFI44L, TMEM45A, THBS3, ALOX5AP, GLB1L3, ZDHHC11, ATP5MC3, ZDHHC21, KCNA3, SRPRB, CRLF1, MDGA1, ZBTB4, BRINP1, RNF222, KIF20B, DNMBP, NES, DCST2, HLA-DPA1, LYPD1, MYO1G, CGNL1, VASH1, SH3TC2, POLB, CXCL1, APBA1, TUBA1A, PI15, GBP4, ORAI1, COL7A1, SDHD, IFI16, CPXM1, KBTBD8, IDO1, PHACTR3, SQLE, RHOB, AURKA, PLEKHN1, KRT17, ADAMTS9, UNC5B, ELOVL7, SAMSN1, COL21A1, MYH11, KRT6B, INHBB, AACS, TLR2, FBXO45, CCDC71L, GNPNAT1, TMEM132A, SHROOM2, KLHDC7B, NRXN3, MSMO1, MAFK, MAPT, ZNF875, DACT2, TRPV3, CASP7, USP6NL, DOK3, ETNK2, RNF44, HPCAL1, CRY2, SEMA7A, IL2RA, HPRT1, SEL1L3, H6PD, BATF2, GALNT16, WEE1, GSDMA, OR2A7, SRM, SPRR3, APOD, HIF1A, SEC24D, FUT2, TNFSF10, NRBP2, CDC50B, MT1X, SPATA6L, FSTL4, PRSS27, RTN4RL1, PCNA, DBF4, NOP53, STT3B, TMEM171, C12orf56, LAT2, ALAS1, SERPINA12, KRT31, IL36RN, BTNL9, POMP, KCNMB4, VWA5A, BAK1, PLAUR, LSS, ALPL, RAP2A, COL4A1, INSYN1, SPTLC2, TRPV6, PLXNA2, UQCRQ, SOST, EMILIN2, KLK1, ANGPTL4, VSNL1, SORBS1, CLDN1, ATG16L2, DTX3L, YWHAQ, LFNG, INA, SPRR2E, HAPLN3, MLPH, SLC2A4RG, FAM227A, TGFBI, LYPD5, TMPRSS4, UQCRFS1, CD93, PDCD1LG2, PDIA6, FERRY3, AREG, SHC2, SLPI, COL15A1, AGAP2, SOD3, BCAN, PSMD14, SLC39A6, TMPRSS11D, NSDHL, C1S, DES, PLA2G3, A2ML1, CTPS1, DGKQ, ZNF703, NBL1, ZC3H6, ATP6V1G1, PLSCR1, GJB4, NDC80, MYEOV, SKAP1, RNASE7, CHI3L2, ARL9, NPY1R, NOS2, RAI1, ZNF440, PITPNM3, SELPLG, TRMT9B, JPH2, P2RY13, LDHA, TPPP3, B3GNT5, KLF9, ACADSB, PSMD12, IFI6, ATP6V1A, GPC1, DPYD, XDH, FBXW11, PNLIPRP3, HSPB7, SERPINB13, IL10RA, GLI2, B2M, CDH3, DNASE1L3, ITPKB, TNFAIP2, MCUB, FAM3D, CAPS, AKR1B15, BIRC5, SNCA, CD8A, CCT8, GLMN, LASP1NB, PRKCH, C1QTNF7, TC2N, GGA2, TMPO, CYTH4, CIART, ITGAL, CAMK4, CSTB, SAXO4, SYK, SRGAP2C, BZW1, SPEG, CAMSAP3, CYP26B1, WNT7B, HLF, COL28A1, CD2, CASP5, LPCAT4, SOX7, CLEC3B, CNOT6, SPOCK2, EZH1, ENTPD7, SLFN5, MECOM, TBC1D17, RALB, CERS3, CALM1, PNPLA7, SLC16A1, BMAL2, MAST1, TRIM15, SNX20, HPGD, ARHGEF10, CCL5, TGM6, SLC25A29, PCSK6, KRT37, EIF3J, ITGA4, DNM1L, ZNF662, TBC1D8, SCD, OVGP1, SCARA5, SEC61G, EIF4A3, COX6C, CD96, EREG, SPRR2D, IL23A, IL15, APOL4, SLC15A1, MTCL1, MX2, LCP2, UBE2F, UCHL3, GAL3ST4, PGD, STEAP4, SMO, TM4SF1, ELL2, ST6GALNAC2, APOL1, IVL, LYZ, POU3F1, PLAA, MRPL3, PTAFR, WDR72, PHLDB1, NDC1, TPD52L1, AUNIP, CALR, SDHB, ABCE1, GZMA, MPZL1, OSMR, KYNU, SH2D1A, PPP1R1B, CUL9, P2RY6, KLF15, MCC, ANO1, MTCL2, ZNF358, EFNB2, KIF23, SPRR2B, WDR53, CNTN2, HMOX2, PSMA5, DNAH9, LDHB, G6PD, PON3, SELE, TYMP, HSF4, LCP1, CD47, DEPDC1, SCIN, LDB1, ADCY2, CYP4B1, SNCAIP, CLDN23, SPRR2F, GBP6, SLC25A33, RAB1A, SLAMF8, ZWILCH, FAM13C, MARCKS, REN, PPP1R13L, MAML2, LAP3, P4HB, CBX7, LSP1, SLIRP, DMTN, SLC39A8, CDC20, EPN2, STAT4, LAMB4, NDUFAB1, RND3, ANKRD33B, KIFC2, CALML3, HERC6, CD14, WFS1, PRRC2B, SPTSSA, IFI44, ZNF471, MMP1, UBLCP1, BLOC1S2, ABCA2, LMNTD2, GIGYF1, TACC2, MYO3B, CHADL, NIPA2, VMP1, ZNF577, CASP4, CHAC1, CXCL11, ZNF439, CGAS, PNPT1, THRA, NCOR2, DHRS9, CD3G, PSME2, FOXE1, TOP1, SLC5A1, NLRP1, TREM1, PRELP, PTMS, FGL2, COCH, CXCL12, NLRP2, CD37, GNA15, SYT17, HSPA1A, LGMN, MCM6, GABBR1, NLRX1, ADAMTS14, GALNT15, PSMB1, ID4, TIMM17A, OSM, TP53I11, CHST2, CCT6A, TNC, GOT1, CMYA5, IL20, SLC4A7, GBP5, DLG2, PTPRC, EMX2, CYP4F22, CACNB1, RB1, OAS3, FCHSD1, TXNIP, TNNT1, FCER1G, FH, TINCR, UPP1, ODC1, PUS7L, PLIN5, GBP3, FCGR2A, IGFBP5, DLGAP5, EPN3, WASL, ABCG4, GPR65, DUSP14, STEAP1B, METAP1, OLFM1, ENO1, RASGRP1, MYADM, CYBRD1, SRMS, PAMR1, HAL, HRNR, SPIN4, MYOM1, COPS3, CORO2B, HMGCS2, CD24, MEF2D, CMPK2, NKG7, MUCL1, RSPO1, MXD4, SGK1, PLCH2, CNIH1, FAM13A, FAM20A, AMPD3, MAMDC2, TOGARAM2, CEMIP, BEST2, HAT1, PTPN22, MALT1, SERP1, CSGALNACT1, BNIP3, BCL2A1, TLE2, MS4A7, DRC3, DEFB4B, CCDC127, LTF, TWF1, EFR3B, KRT6C, FYB1, ERCC6L, TG, PSMA3, SLC46A2, PHYHIP, PI3, GDPD2, PRDM1, IL7R, SYNE2, SLC26A9, SERPINA1, C1QTNF3, PTGIS, GRIP1, STK17B, PLEKHG6, CASKIN1, SEC23B, CNTNAP2, AK7, HAS3, ZNF34, CCL18, SDR9C7, CATSPERB, SYNE1, CD5, GCNT4, ACTR2, KIF20A, ATP5PB, ZNF831, RPL22L1, ARHGAP11A, MXD1, CACNB4, GPR68, CATSPERG, CORO1A, PLVAP, TRMT6, CSF2RB, GPX3, PTX3, GYG1, ZNF217, CYP24A1, BOC, PLEKHG5, PDE3B, MLXIP, CAP1, HCLS1, FZD8, NRTN, IDH1, NYNRIN, MMP25, XPC, C14orf132, MRPL32, CCND1, BTC, UBE2N, ITM2A, SH2B3, TMEM123, KY, ZMPSTE24, LIPA, CST7, GHITM, MAPRE3, LPXN, CRYL1, ZC3H12A, TRAPPC6A, RNF149, NT5C3A, FMO5, TTK, CXCL16, DGKA, NFIC, GSTM3, ANKRD31, HLA-DRA, TRIM14, RNF223, EHD4, BMP2K, COX7C, RHOH, SLAMF1, PITX1, CCR7, C1QBP, HTR7, ACP5, UNC93A, XPOT, TLL1, NUDT4, PUDP, C10orf67, TUBB4A, ADH1B, POU6F1, SLC16A3, KCTD17, CDC25B, WNT2B, EHF, TMEM116, IRX1, OAS2, FGR, PLCXD2, ZNF250, FGFBP1, SLAMF7, ZNF704, WFDC12, GMFB, MCAM, RND1, BST2, ABCC1, MRC1, GABRA4, STAT3, PLAU, CWH43, ARL5B, ACOT7, IL33, ITK, OCA2, PSMA4, PSMD6, EIF5, RIPOR3, AMY2B, FUT3, SLC2A4, CNTFR, IL36A, OLFM2, IRAK3, CPA4, COXFA4L3, ATP1B1, RBM47, EIF4E, ARHGEF28, CA3, CMAS, RNF11, SLC60A1, GALNT6, PRICKLE2, C12orf75, PYCR1, ADAMTSL3, CSF2RA, SUSD2, ZNF606, FBXO17, NGEF, PPOX, MEFV, NCF2, PRUNE2, HS3ST6, FMNL3, CCL20, CHST11, MST1, MAP4K4, PGLYRP2, TCF7L2, NT5C2, CXCL2, DBP, CD3D, HBEGF, CRISP3, SGSM1, GREB1L, SHC1, TRABD2B, HRH2, CD53, KRT75, LSAMP, TCEAL3, CTSL, CXCL8, RORC, STIL, RAB31, HEATR5A, TXNRD1, TRAF3IP3, SRGN, DYSF, CRABP2, EEF2K, GREM2, CALB2, ABLIM2, CXCL13, SOCS3, ARG1, CTSB, MRPL15, ALOX12B, FREM2, HLA-DRB1, IKZF1, KCNJ15, NRBF2, PNMA8A, TNNI2, DAD1, PCDHGA8, ADAM12, KPNA2, CEP55, SPP1, DCHS2, MYO3A, GPRC5C, RSAD2, TMSB10, FPR3, CLDN8, NR4A3, CLEC5A, ISM1, FSCN1, CRISPLD2, ST3GAL1, C5orf46, TMEM170B, APOL3, CCT5, DPP6, DCBLD1, SIDT1, NAV3, SKA3, CLDN16, ANKH, CDKN1A, KPNA3, TNFRSF9, KRT77, PRSS3, SOCS1, DSG3, TMPRSS6, CCL22, ETHE1, RHCG, TMPRSS11A, GFOD2, KRT15, AIM2, NISCH, CASP10, SLC1A5, ARHGEF5, PARP12, CFAP70, PLA2G6, MISP3, CRYAB, CARHSP1, PDK4, RASSF4, BLNK, SLC22A17, WSCD2, BCORL1, MAP3K9, SLC22A5, ZNF770, ELF3, TNFRSF1B, GSTO1, CHP2, CENPE, MYO1B, ANXA3, CACNA1H, FMNL1, SLC6A14, GJB6, CKB, MPHOSPH6, TRIM10, EFHD2, CD177, HEPHL1, CAMK2B, PPP1R16B, MATN2, ME1, PSAPL1, USP18, PSMC6, PSMB6, PIGA, LMO2, WNK2, ZDHHC13, UBA6, FABP5, TAOK1, HDAC5, STAT1, DST, GSDMB, PLLP, NWD2, IRF7, MAPK8IP1, HAVCR2, PSORS1C2, ITGA11, YES1, HMOX1, BRCA2, GM2A, SP140L, SCD5, SUB1, CYP4F12, FXYD5, DENND1B, PPARGC1A, ITGAX, IFI27, LRRC55, MAP3K5, TPBG, MX1, PRODH, UST, EPHX2, FHOD3, CA13, GNLY, HELLS, APOL6, NRP2, CXCL10, CCT2, LCE3C, MANF, ILF2, CXCL9, ADAP2, NPTX1, GAN, BRD3, NCOA7, IGFL2, LRP4, FCGR3B, ACP7, ADAM19, SERPINB3, IDH3A, HLA-DQA1, ASAP3, ENKUR, ITPR1, TNFRSF25, ELK3, LTBP1, SLC16A9, AASS, CD300E, ATP6V1D, SOX10, TFG, CHAD, ST6GALNAC1, LRP2BP, FAM169A, ATP11B, ADA2, GATA3, AFAP1L2, GBP1, NEFL, TCEA3, ANKRD18A, CFB, GAS6, CROCC, TRPV4, UBE2G1, SSC5D, SLC41A1, IL17A, ATP5F1B, ZNF135, ID1, EPHA2, NUDT15, GSTA3, SPON2, CBX2, TDG, MID1, SELL, RXRA, PNP, SLC18B1, PSMA7, TGM3, LAMTOR4, CPEB4, TMEM8B, NAMPT, PDZD2, RAP2C, SNCG, ATP13A3, ZNF224, TMPRSS11F, NEURL1B, COL4A5, MMP28, FAM111B, SEMA6C, HSPA14, CCNB1, CSPG4, IRX5, ZNF727, SLC43A1, THEMIS, ETS1, SLC25A27, CLSPN, CDKN3, CDH12, PDZD7, PIK3C2G, KLRB1, ZNF395, G0S2, GJC2, ZBP1, TCEAL4, PALD1, ADGRL4, TMEM63C, PRSS23, FOXRED2, NAA15, TNFSF8, JADE2, ATP6V0A4, WLS, KDR, HMGCR, FXYD6, SNRPF, QSOX1, BCAT1, IQGAP2, GDPD3, CIITA, ARHGEF26, PBK, TPRN, ADCY6, FAM131A, SLC9A7, HMGCS1, SOD2, CD3E, KRT73, HMGB3, ALDH3A2, FOSL1, CDK5R1, ATP1B3, NR1D1, TRIM22, WDFY4, PPIF, CASK, C3, MELK, EDA, NCAM1, LAPTM5, ABHD17C, SLC7A11, PDLIM4, PLBD1, WFDC3, PCP4L1, SERTAD1, BZW2, ACACB, MYCL, WIF1, ANKRD22, CKS2, PGK1, DBX2, LGALS3BP, SFXN3, RALGDS, NFE2L3, TNK2, TUBA1C, LONRF1, SOX5, XAF1, RUBCNL, MYO15B, DEFB4A, NMI, TOM1L2, CRIP2, RAB10, MSR1, ZNF677, DDB2, SLCO3A1, DIO2, FSIP2, LIPN, TMC5, PITPNC1, LGI3, MLKL, TNFRSF10B, ZNF585A, MRPL13, GGCT, DDX60L, COX7A2, ARSF, GINS3, MAD2L1, CCNC, OSTC, VCAM1, AP2S1, FHL1, TESK1, PGBD5, ENDOU, RGS20, TIMP3, BTBD16, TEX101, TNIP1, PSCA, SUN1, CILP, S100A9, GCH1, GUCY1A2, PPIB, AOAH, CNTNAP3B, TSPOAP1, PBXIP1, TNIP3, ALDH5A1, SMC4, ACSF2, GLUL, MFSD2A, KNDC1, TSLIG3A, SLC1A6, ELF5, GAPT, CLEC7A, SEC61B, BUB1, PAX9, SLC47A1, DNAJB11, WNT3A, RUNX1, SPRY4, NEIL1, PLA2G2F, GTF3C6, GART, ZNF862, ZNF284, AKIRIN2, TMPRSS11E, NRIP1, UGT3A2, SSBP1, CEACAM1, PTPN7, MPZL3, LIPG, HSD11B1, FURIN, TCAF2, MSMB, LGR6, KLHL5, EPHB6, JDP2, LYPD6B, SASH3, RAB5A, GPT, CNFN, SGO2, DCUN1D3, SLC28A3, SPACA6, OSBPL5, GTF2IRD2B, TMEM165, SCO2, ESPN, CCR5, RRM2, MTHFD2, SFXN1, MMADHC, OTUB2, GLI3, EIF2S1, HELZ2, AHDC1, METTL9, UQCRH, ARPC3, ANKRD35, FMNL2, PRELID1, SLC13A3, IRAK2, DMD, GJA3, COL6A5, PLCXD1, LRP8, MCF2L, TUBB2A, ICAM1, ARHGEF40, TUBB6, ACADL, LGALS2, NSF, PLA2G4E, MCTP1, CHCHD2, DYRK1B, ATP6V1B2, CEP68, F3, TFEC, COQ8A, PPARD, SUCLG1, PGM2, AP1S3, TMEM45B, SACK1A, LAMA5, PPP4R1, PTGS1, MALL, SLC31A1, CCL3, MAOB, SH3BGRL3, PRRG4, SUCO, JAKMIP3, CKMT1B, PLEKHG7, CLDN12, IL19, AWAT2, P2RY10, SIPA1L3, COX7B, ADGRL2, HLA-DRB5, PLEKHA2, DUSP1, KCNJ2, NTN1, SLC27A1, CYP7B1, SDC4, SNTB1, IQCN, MYOM2, PLAT, C6orf62, SLC4A8, DNAH11, UBE2L6, CD74, CD6, RAB3B, ARG2, IL36G, TAGAP, P4HTM, LEPR, CARD6, UTP11, DZIP1L, IL1R2, SORBS3, SCEL, JAG2, SCYL2, HM13, VNN1, DDIAS, MAPK6, CLSTN2, TGM1, IGFL1, KLHL6, PNO1, PKD1, SGPP2, SCNN1D, ANGPT2, MYO1H, PCSK2, BCL2L1, IRS2, KCNA6, PSMD1, IL4R, DOCK2, WFIKKN1, CNNM4, METRN, CCNE1, KCNK10, SERPINB1, PHKG1, ADRB2, EPPK1, COX5A, PSMC4, IFIH1, AKR1B10, CSTA, TNS4, PYROXD2, PRR12, TMED5, MAPK15, GPR15, NOCT, UGCG, NIPAL4, ANKRD2, CD36, SOX6, ARF4, CDHR1, TMEM132C, MMP9, IFNGR1, HS3ST1, IL34, TTLL3, IL37, USH1G, SLC6A2, LCK, NRG1, ARL11, TAF13, PPP1R2, AZI2, FAM43A, NETO2, ISG15, CXCR4, DLD, BBS2, HS1BP3, ERO1A, HSP90B1, TNNT3, KLK6, MMP12, LRRN4CL, EEF1E1, S100A8, ZNF717, CYP1A1, KLK8, ACSBG1, SLC45A4, ZNF865, ILDR1, CKAP4, TNFSF14, RDH12, MINPP1, FPR1, MRPL47, PRR9, ATP5F1C, HS3ST3A1, IFIT3, ITSN2, ANO9, PSMA1, SLC26A4, PCDHGA6, TSC22D3, PPIL1, CCNA2, STEAP1, CTLA4, SIPA1L2, ADGRF1, RAB38, TMEM126A, CH25H, COL17A1, NTF4, CXCR6, TMEM43, CLPX, ANO8, SMPD3, S100A11, FGFRL1, GIT1, STS, CD226, PRELID3B, CAPN3, RAB40C, EPHB2, RAPGEFL1, TOMM70, HPSE, FOS, RAC2, OASL, RGMB, PDZK1IP1, TXNDC9, FBLN1, CD48, GZMB, SQOR, S100A2, LCE3E, GPRIN3, PHLDA1, MYCN, IL31RA, HS3ST3B1, GPAT3, LMAN1, FAM117A, S100A7A, TSHZ2, DNM1, CHAC2, NUP210, IL4I1, SMIM10L2A, VBP1, SAMD8, HYAL4, EIF4EBP1, MSRB1, HLA-DPB1, MACO1, GPR34, PTCH1, CCR1
